Paper: PMC10172341
Gene lists read by software from the paper's tables and supplementary files (Rummagene). Names were converted to human gene symbols, whatever the organism studied; row order is not kept.

Column: 41598_2023_34805_MOESM3_ESM.xlsx-res_final2-TABLE_S5_Genes_downregulated_in_int1-edited_cells_compared_to_control
Caption: last category have been identified in the figure. These genes are listed in Tables **S5**  Supplementary Table S5
Genes (43): SPP1, HLA-DRA, LILRA2, CD74, RHOC, PLEKHF1, MYO18B, ANXA2, LY6E, ISG15, PSMB9, RNASE1, AKAP4, CD38, CD14, IFITM2, RASAL3, RGS19, TYMP, H1-4, HMOX1, CFAP161, FCER1G, STAB1, UCKL1, PYCARD, SLC29A3, PKM, ALS2CL, PARVG, OAS1, DNAI4, TNNI3, MMP25, LYZ, C20orf204, EPAS1, IL16, H4C12, SIGLEC1, RAP1GAP2, ATP8B2, CD163

Column: 41598_2023_34805_MOESM3_ESM.xlsx-res_final2-Unnamed_1
Caption: last category have been identified in the figure. These genes are listed in Tables **S5**  Supplementary Table S5
Genes (45): RGS19, UCKL1, PSMB9, CD74, RAP1GAP2, SPP1, IL16, PALM2AKAP2, TYMP, ATP8B2, C20orf204, SLC29A3, TNNI3, IFITM2, STAB1, PKM, CD14, ALS2CL, PYCARD, AKAP4, RASAL3, ANXA2, H1-4, EPAS1, PARVG, FCER1G, CD163, MYO18B, CFAP161, H4C12, LILRA2, PLEKHF1, ISG15, HLA-DRA, RHOC, HMOX1, DNAI4, RNASE1, OAS1, ZNRF3, LYZ, MMP25, CD38, LY6E, SIGLEC1

Column: 41598_2023_34805_MOESM5_ESM.xlsx-res_final2-Table_S7_Genes_altered_in_expression_in_int1-edited_cells_compared_to_control
Caption: interact with the critical KLF1 upstream enhancer element (EHS1) within the edited cells (Fig. **S7**)  Supplementary Table S7
Genes (1136): IFFO2, BEX2, CYP1B1, ANXA2, WDR83OS, TMX1, KIF4A, MRTFB, RECQL, PPP6R2, CEP135, IKZF4, ARHGAP17, H2AJ, WDHD1, ACADM, PLEKHF2, TUBGCP2, STRIP2, METTL21A, ZC3H18, AGGF1, ATP6V0C, DPY19L4, CIB1, ILKAP, SKA1, RTL8A, SHQ1, RASAL3, SMIM29, DPH3, HACD3, GMPR, SLC5A3, SH3BGRL2, ANKRD9, ALOX5AP, PALS2, FCHSD2, TNIP1, RHOBTB3, NDUFAF3, BAG1, C1orf122, C3, AGPAT5, TSLIG3B, SACS, HMOX1, AHRR, PTP4A2, MAGOHB, CHD6, BCORL1, MTNAP1, HS2ST1, DECR1, H4C12, KDM6A, STARD7, B4GALT7, BEST1, CIBAR1, RNF138, BRCA2, MAT2A, ATG101, PHYKPL, GMFG, ATXN2L, RUMY1, PCSK1N, PDZK1IP1, CD74, PRPS2, UCK1, CPTP, TUSC2, DUSP8, H2AC12, POU6F1, GUK1, ZNF134, TYROBP, ABCF1, ARAF, LAIR1, RABGAP1L, RAD23A, RANBP6, ADPRS, TNFRSF13C, DAAM1, OTUB1, TMEM209, BMP1, CEP44, PYCARD, SLC2A4, HDDC3, LEPR, INTS15, SMC6, BLVRB, HLA-A, RRP12, RFC5, MOV10, NUCB2, IFITM1, PRR7, UQCC1, MRPS10, ANKRD18B, BRI3BP, ACSBG1, CHD7, UBXN6, AKR1B1, SLC30A10, HSPA5, ALDH5A1, PPIL3, LIMD2, CCDC28A, NEMP1, TSPAN14, DOP1A, MYH10, EIF3J, TMEM259, MBOAT7, CCDC169, SSR1, BASP1, TEX2, DHFR, DDIT3, HDLBP, ISCU, ALDOA, SRSF10, PGK1, PRPF6, IQGAP3, ASAP1, UHMK1, ACLY, HLA-DRA, SMARCA5, TNFRSF1B, DNAJB12, MIB2, WDR25, AMBRA1, MUC1, DTL, ELOB, CEP295, NECAP2, TEPSIN, TGFBRAP1, GOLGA8A, MYH15, PARP9, RELB, LILRA2, SMIM1, LCOR, ASCC2, FAM222B, MARCHF2, ZNHIT2, SYCP2, ANKRD17, TLCD4, GLRX5, WDR12, HPRT1, TXNDC16, LIPA, KBTBD7, SPDYA, CLK1, MFAP3, ATAD2, CTDNEP1, PNPLA2, ARHGAP45, COPA, LENG1, TOP3A, LSM10, LSM11, SRGN, SHARPIN, EXTL3, LIMS1, SRRM2, NAPA, LAS1L, TRIM3, MED29, BUB1, CPD, RSAD2, PLCD3, FCER1G, PTOV1, SRD5A1, AKNA, C4orf46, DLC1, LTBP1, TBC1D2B, DDIAS, RBFOX2, PRRC1, LEMD3, SLC22A4, TTC39A, ABCB10, ALAS1, TSPO2, HLA-B, ACTR2, AKAP17A, ALOX5, TXNDC5, HAT1, AGPS, SMOX, WBP11, EXOC6, GPATCH11, ALG10B, RINL, SC5D, TM9SF2, TRIP6, EXOSC4, RABAC1, SAFB2, OLA1, TBC1D3L, CD52, RAD51AP1, TRAPPC5, MYO1G, CRTC2, RBM41, KHDC4, ABTB1, PRDX3, OGFOD1, CD36, FYN, HECTD4, C5orf34, REX1BD, TCAF1, HLX, HIF1A, WDR74, MFAP1, CCDC17, TXNIP, TICRR, ISG15, GFAP, IGFLR1, CRTAP, CD14, THBS3, PBK, NFE2, ZNF777, COX11, HPCAL1, DGUOK, LRRC8B, SOCS4, MVP, RAB43, CAMK1D, TMEM267, SPCS3, SIK3, CFAP97, PET100, NSD2, OSGIN2, ACTG1, RPIA, CSTB, TAC3, SRPRB, XPO4, ALPL, CS, KHSRP, PRIM1, BRCA1, MOB2, OSGIN1, PSMB10, CDK6, CBX5, RAB27A, PUS7L, TMX3, SCD, RNASE1, FNIP2, NAGK, RNF187, FAM3A, LBR, BBC3, HBA1, FBXO45, MYO18B, ERGIC2, TGFB1, ATP8B2, AK3, ARFGAP2, ASL, MPZL1, FOXN2, TUBB6, CDK11A, TRIM59, TRAF3, FTL, SAMD1, AP5Z1, PER2, SLC36A1, CPNE1, PRDM2, ESS2, NCF1, YPEL1, MED16, ENTPD1, RPS19, POLE2, GGA2, DMXL1, DUSP5, CLASRP, PEX11G, ATG13, CHML, TNNI3, BST2, CARMIL1, PSIP1, PLAGL2, FSD1L, ZNF701, TAF10, EOLA2, ARHGAP30, GNG5, BCR, MRPS25, H3C1, CCS, SPSB3, CBLL1, CAPRIN1, UFL1, LDHB, TYW1B, COG4, SERF2, PIM1, KAT2B, G2E3, MYL5, TNFSF13B, VAMP8, ERAP1, SLC25A39, ZIK1, KPNB1, CAPG, OAZ1, WBP2, TTC7B, PSENEN, POLA1, PRDX5, APOBR, MTHFD2, SH2D3C, TXNRD2, TEDC1, XRCC2, YIF1A, SPI1, TWSG1, BTG1, NPIPB12, FZR1, TRIB3, AP1G2, AZIN1, ZHX3, INSIG1, ZMPSTE24, MAD2L1, NANP, ARPIN-AP3S2, SLC11A2, CKAP4, ABCD3, SIGLEC1, PDXDC1, LGR4, LAMTOR1, FIRRM, BCKDK, OAT, PGM2, PLCB2, DIAPH3, SANBR, ZSWIM8, TFAM, STK16, RACGAP1, RAD21, XK, SMC1A, EXOC8, WASHC1, YBX3, TRMT112, IL16, CD38, TBC1D1, NSUN4, H1-2, APOBEC2, CASP2, CHRAC1, CIC, NCF4, TAF1, IMP4, EMC9, PRPF8, C5, RBM6, STXBP2, DMGDH, NT5C, IFRD2, OXCT1, STK11, ATAD5, FMNL1, ANKH, BDH1, UBC, SERHL2, FKBP15, LIN9, LNPK, ZNF248, WDR13, CCSAP, STAT5A, TMUB2, CLTC, SLC9B2, SH3BGRL3, FAM193B, ARV1, CDCA7L, PTK2B, MAP4K3, NCLN, CWC25, COQ8A, KBTBD8, REEP4, AMD1, MTBP, CBX7, DCK, DCTD, NELFE, MAP7, AKAP4, PIDD1, C8orf82, PKM, ACER2, ITGA4, CST3, SEC22C, TANC2, KLF1, DLGAP5, BUB1B, ARMC9, PI4K2B, PRKDC, MSL2, ECH1, RGS16, FAM174C, CAMSAP1, TET3, ARID4A, PAQR9, HBA2, SCYL1, NOSTRIN, LRRC14, DALRD3, CDC5L, PDE7A, TESK1, STRBP, EPAS1, LY6E, DYRK1B, RRM1, KIF20B, BCOR, ANXA1, KLHL11, SNAP23, ATR, CENPT, EPOR, ZNF548, CDIPT, SOS2, POLD4, KLHL18, MGRN1, OGFR, ZNF740, HAUS6, CRB1, ARFGAP1, CYLD, PDLIM7, TADA2A, CCDC124, MOCS2, ESCO2, NDC1, MTFR1, EED, YJEFN3, ICMT, CHEK1, IQGAP2, SLC29A3, MAF1, APBA3, PAK1, PLA2G12A, PLEKHF1, FLII, CCDC138, C1orf35, TUBB1, RBM12B, ACHE, DEDD2, FTH1, GINS4, HMBS, EPB41, ATF7, TPX2, SCRN3, PARVG, SMIM5, SLC1A4, ADNP2, SCARB1, CLC, PSTPIP2, NR1H2, PSAT1, SAFB, GOLGA8N, ABCB6, HK3, HBQ1, SEC14L2, PITPNM1, SMS, SUPT5H, TMEM106C, FBXO21, CCDC66, PINK1, ALG13, SON, FKBP8, DNAJC6, LRRC51, CLCN4, GDI2, TRIM52, TMCC2, ATP7B, LATS1, FAM111A, AP3M2, FBXL19, STX4, IRF7, PCK1, RPA2, FRYL, RNF181, VBP1, OSBPL6, GINS1, UCKL1, MTAP, IKBKG, CCDC32, ANKRD52, CPOX, YPEL4, PPP1R15A, TMEM87B, NPR2, TAF4, KLHL3, TFE3, VAMP5, ZYX, HEATR6, SPP1, B3GNT5, H1-4, CEBPB, CHMP1A, RBM38, NCF2, NAA50, SPICE1, YIPF2, SUZ12, GET4, YPEL3, PRKAA1, SLC43A3, PBX3, JUP, EPS15L1, RCE1, CCDC121, PABPC4, BRD4, EPN1, RHEX, PNN, TRIM44, MSH2, IER3IP1, TTC3, ZNF286A, NCAPG, AKT1S1, ARHGEF2, S100A11, RGS19, ZNF589, TBC1D17, ALS2CL, ARHGAP27, FERRY3, ZFTRAF1, CNPPD1, MSL3, SPIN4, TIMMDC1, PIK3AP1, VASN, PANX2, ASNS, FKBP5, CDC7, ADAM15, SPATS2L, LUC7L, SFXN1, KPNA3, MGA, XAB2, ATG4C, LTC4S, RTF2, PDXP, NDUFA13, TRRAP, GAK, UBR1, HBB, PRPF31, TUBGCP5, SBF1, API5, IFI30, ETAA1, ATP10D, RBM8A, PHYH, CEBPA, EAF1, UBL7, TMEM38B, B4GALT5, H1-5, FARP2, ZNF277, LACTB2, PRKAR2B, H3C14, FLVCR1, TMSB4X, IQSEC3, SLC50A1, ZBED4, SDSL, CD151, FRAT1, TCF25, PRRT3, FAM220A, THUMPD2, TSSC4, DNA2, NDFIP1, JUND, C9orf78, UGCG, SPAST, PRR5, EIF2AK3, CIAO2B, SDHAF3, RNF10, RFXANK, DDHD2, RRP1B, ZBTB14, AMMECR1L, FBXO3, SRBD1, BCL11A, HSH2D, PHF1, TRAM2, CD163, RNF217, ADAT2, SLBP, PROSER1, SAT1, DIS3, FAABTP, IFT80, GYPC, ZNF718, PTPN11, SLC2A6, KIT, CYBA, PCIF1, MSRB1, PHOSPHO1, SBNO2, FAR2, BAG4, YJU2B, TMEM236, MST1, WWC2, NUCB1, IFITM2, GABPB2, RNASEK, RBL1, ERCC6L, IFI35, PIWIL2, OPTN, PTER, CMPK1, TSC22D4, DONSON, ZBTB39, ZNF367, SAXO6, ATRN, ARL6IP1, CALU, SLFN11, MICALL2, TMED8, SIGMAR1, UQCR11, PIK3IP1, GTPBP6, PHC1, GAB1, NCR3LG1, GGH, DNAJB2, DHPS, TOB2, FKTN, ARL1, PAXIP1, JPT2, ADA, CCNT1, STAT6, RAB11FIP1, EMILIN2, SNX17, FRS2, AGL, UBALD2, CACYBP, ARHGDIB, ZGLP1, MTSS1, RNASE2, OTUD5, NUSAP1, PSME4, IPO7, ATPAF1, POLD3, HAUS3, CLDN15, PJA2, PSME1, RASA4B, RCN1, MAGED1, PIGX, DNAI4, HOOK2, PLXNA3, CIT, RAP1GAP2, PDZD8, DMTF1, ZNF512B, TSPYL4, LIPE, LONP1, CSKMT, PER3, UMPS, PROSER2, MT2A, EIF1, CTU1, CFAP161, RBM5, H3C11, RNF169, HEMGN, ULK1, CFD, RASGEF1A, SMIM15, NHLRC4, TYMP, GJC2, CENPO, ATG2A, GMNN, NRL, DUSP1, ARMC1, PILRB, TEC, MMP23B, PPM1F, CTSD, CD99, RAB4B, NUDT18, HLA-E, NDFIP2, EIF2S3, GOLGA8R, GATD1, PPOX, TSR3, HCN2, MAFK, MTMR12, GOLGA8O, MRPL54, SEMA4D, EPB42, ATP11B, STMN1, NRBP2, IL3RA, GABARAPL1, INPP5K, ZBTB48, UPF2, TMEM140, SNTB2, PNPLA6, ID2, ADCY7, RAB23, SEC62, FOXRED2, LGALS9, TMPO, GON7, RANBP17, GABARAP, TAF9B, AAK1, RGS3, ELOVL5, PLD3, ALAS2, VIM, CPSF1, TIMM44, GNB2, UBR7, DEGS1, ATP13A3, KIAA0040, CORO1A, KLC2, BAX, FCER1A, COTL1, TFPT, SLFN13, PRMT1, MICAL1, GRSF1, FUCA1, LRRCC1, EFL1, PRR11, BTAF1, MZF1, ANKFY1, SEPTIN9, TRIP12, RHOC, LARP4, SLC3A2, BMPR2, UBN1, GDF15, MBD6, ABHD2, HLA-C, C20orf204, SSC5D, BICD2, LRRC59, ELOVL7, PIGW, ZNF581, PEX2, GRPEL2, MAGT1, MRPL23, DDX39B, ILK, SP1, SAP25, ARID5A, SMNDC1, IFITM3, CPA3, GCNT2, TTC7A, NBAS, SSNA1, PTBP2, TNFAIP8, MTERF2, SLC75A1, SERINC5, ALDH1A1, HSDL1, DHCR24, POLL, RAPGEFL1, GPSM2, ERBIN, RFC3, TXNDC15, ZER1, LYZ, PSMB9, CCNA2, HLTF, BSG, CHPF2, AGER, H1-10, GRIK5, KCNN4, KIF5A, STAB1, FCF1, SPNS1, CAB39, SESTD1, ITLN1, PRX, EIF4G1, RNF145, CYB5R5, CDC34, DOCK11, MTMR14, CEP250, TMEM106B, GAS2L3, CCNE2, ABHD10, CHMP4A, GOLIM4, ARID1B, MMP25, CAAP1, FIS1, ENPP4, FAM229A, SOCS6, EIF4A1, GOLGA8B, CCDC112, PPAN-P2RY11, GOLM1, FAM50A, ULK2, SMC2, BCL2L1, USP36, ATOSB, SLC23A2, SKIC2, UCHL5, OSBPL2, TMOD3, CEP97, CCDC71L, SELENBP1, MYL6, OSBPL8, IMPA2, RBBP4, HACE1, MAST4, WDR97, GFUS, E2F8, UTP20, MCMBP, SLC45A3, UHRF1, CMIP, CHD1L, TMEM115, ATG4D, ASXL2, KYAT1, KDM8, ADAM8, UGGT1, TMEM250, GYPA, PRCC, TPRG1L, JOSD2, BIVM, FBXO43, LANCL1, MXD4, TAF1C, KLHL8, KHDRBS1, BACE2, SCAND1, TUBGCP6, TMEM237, SMIM19, CDK11B, TMEM86B, DMTN, VPS28, RFWD3, MANSC1, NDC80, PDE12, NUDT12, AKAP8L, PTRH2, UBE2I, TPSAB1, MCM8, GOLGB1, PIBF1, OAS1, AGO4, VPS11, THADA, MIIP, SUV39H2

Column: 41598_2023_34805_MOESM5_ESM.xlsx-res_final2-Unnamed_1
Caption: interact with the critical KLF1 upstream enhancer element (EHS1) within the edited cells (Fig. **S7**)  Supplementary Table S7
Genes (1138): TADA2A, CHD6, UPF2, RHEX, KPNB1, HPCAL1, GINS1, MAGED1, TUSC2, LRRCC1, VPS28, AP5Z1, PDK3, RUMY1, KLHL3, CDC7, EXOC6, INSIG1, POLL, CDCA7L, IMPA2, ERBIN, BCR, IFITM2, CSKMT, YIPF2, GDF15, TNFRSF1B, CPSF1, PRRC1, SPCS3, TAF9B, PARVG, CD38, MGA, TSC22D4, SOCS6, TBC1D3L, HBA2, SLC5A3, TMEM38B, DUSP1, POLD4, PRDM2, SKA1, RNF138, PARP9, BMP1, ATP7B, PRKAA1, ARID1B, DIAPH3, STXBP2, ASCC2, SCARB1, SUZ12, ESCO2, MUC1, ARHGAP27, TPRG1L, TNIP1, TSLIG3B, PPOX, SLC11A2, GINS4, PET100, ARMC9, GABARAPL1, SFXN1, OGFOD1, EOLA2, ICMT, SBNO2, SAMD1, TLCD4, TEC, PDZK1IP1, AP1G2, NUCB2, LILRA2, ATP13A3, PSME4, TRRAP, KLF1, WBP2, HAUS3, RBBP4, JOSD2, KYAT1, DMGDH, MPZL1, RPS19, DLC1, PHYKPL, LEPR, FIS1, BSG, FERRY3, STAT6, MIB2, ZNF367, HIF1A, EPAS1, RAD51AP1, HSPA5, POU6F1, SDHAF3, OGFR, FBXO43, GAB1, YPEL1, CRTC2, CAMSAP1, FAM193B, CST3, CSTB, PIGW, PDE7A, UBN1, HSH2D, ERAP1, TRIM59, ACHE, C20orf204, TNNI3, LEMD3, SMIM29, ATPAF1, AMMECR1L, ARHGAP30, ATG4D, TUBGCP2, PRDX5, SLC1A4, KHDRBS1, TFPT, MOCS2, HBQ1, MSL3, PRKAR2B, GFAP, MMP23B, RGS19, ABCB6, AGER, DDHD2, ANKH, ALG13, BLVRB, WDR83OS, ZBTB39, PIK3AP1, HPRT1, OLA1, CD36, THBS3, CFD, YJEFN3, DUSP5, CCDC112, APOBEC2, UBC, SPATS2L, TFE3, SNX17, RANBP6, ARID5A, CNPPD1, TMEM140, PRPS2, THADA, CCDC66, LYZ, SESTD1, KBTBD8, CCDC138, H3C11, BTAF1, PDXP, NSD2, INTS15, SHQ1, ESS2, C1orf35, IFITM1, SLC23A2, TMSB4X, ZNF248, KHDC4, FAM111A, UFL1, CIC, NANP, PCK1, TXNRD2, STAB1, DHFR, GAK, MRPS25, UBR7, TMEM87B, SERF2, PSAT1, ALDOA, PSMB10, PRR7, PER2, ECH1, ANKRD18B, ITGA4, SPIN4, HLTF, GABARAP, MAGT1, MSL2, TSR3, SCYL1, RAB4B, BMPR2, RAB43, TTC3, LAMTOR1, TMX3, PIWIL2, CENPT, STARD7, LARP4, DMXL1, H2AJ, E2F8, HEMGN, BEX2, TMEM106B, HLA-E, NAPA, TSPYL4, FKTN, TCAF1, ABHD2, WDHD1, MTMR14, COG4, SAFB2, CD14, ZBTB48, LENG1, AHRR, ATG4C, STK16, RASAL3, TXNDC16, TMEM209, ADNP2, OTUD5, H1-10, SON, LGALS9, IER3IP1, IFT80, CCDC28A, DOP1A, NT5C, CHEK1, UBR1, PDE12, TMEM106C, AGPS, POLD3, BTG1, TYW1B, C9orf78, EIF2AK3, IGFLR1, CPTP, ZHX3, CHD7, SMARCA5, ADAM8, HLA-DRA, TUBB6, RAD21, ADAT2, TTC39A, SPI1, CDK6, BCOR, KHSRP, DGUOK, LONP1, OSGIN1, GOLIM4, MVP, SEC62, LIPA, RPIA, LATS1, HLA-B, KIAA0040, TGFB1, RCE1, GPATCH11, TAF1C, TEDC1, ADA, DOCK11, SYCP2, NECAP2, SLC50A1, IQSEC3, RACGAP1, RHOBTB3, ASAP1, NAA50, FCHSD2, DDIT3, LSM11, OPTN, GJC2, NCF4, AGPAT5, MOV10, MTMR12, WDR74, B4GALT7, SERHL2, SMOX, RECQL, SHARPIN, MAT2A, TMEM267, RBM41, LRTOMT, NUSAP1, SLC2A6, H2AC12, GDI2, OAS1, MICALL2, RASA4B, ZNF701, NAGK, C1orf122, SAT1, CS, GOLGA8N, EMC9, TM9SF2, ILK, BCKDK, FKBP5, TBC1D17, ZNF777, ARHGEF2, MXD4, REX1BD, UBE2I, YPEL4, SBF1, AAK1, ZSWIM8, FSD1L, FOXN2, STX4, LUC7L, TRIP12, AGGF1, SMIM5, LAS1L, IKZF4, ARHGAP17, HECTD4, FBXO21, PRPF8, IFITM3, CCDC71L, MAP7, STK11, RFC5, PTER, ANKRD52, GRIK5, MST1, UHMK1, H1-4, PABPC4, DONSON, SH3BGRL2, TOP3A, TRIM44, AKAP4, NDFIP2, TMEM250, DNA2, GRSF1, FAABTP, CEP295, USP36, NBAS, EIF4G1, SEMA4D, CAMK1D, ARAF, GNB2, MGRN1, NCF2, PTRH2, RFC3, CCDC124, TTC7B, FYN, PITPNM1, ZER1, SMS, EPB41, ZNHIT2, CLCN4, OAZ1, SERINC5, MSRB1, UCKL1, DCK, TYROBP, ETAA1, PRPF31, ABCB10, UGGT1, SCRN3, GCNT2, CFAP161, BRCA1, SPDYA, SRPRB, SIGLEC1, ARHGDIB, CBX7, RFXANK, RABGAP1L, CRTAP, TIMM44, MANSC1, PCIF1, OSBPL6, CDC34, RPA2, RNASE2, PYCARD, OXCT1, IPO7, CIT, IKBKG, TEPSIN, C5, SAXO6, FAM50A, EXTL3, BUB1, UHRF1, SLC29A3, TRAPPC5, RAD23A, MYL6, AK3, TMUB2, SOS2, COX11, MYL5, SSC5D, TUBGCP5, ZNRF3, EIF4A1, RAP1GAP2, UQCR11, YBX3, WDR12, TPSAB1, ABCF1, ATRN, SMC6, ANXA2, GOLGB1, ARL6IP1, ALG10B, PTK2B, PPIL3, ACADM, RAB27A, SKIC2, WDR97, KLHL8, NOSTRIN, RNF145, PKM, CCDC121, CYLD, PPP6R2, ZYX, CAPG, TMED8, FAM174C, SRRM2, PAQR9, NEMP1, SDSL, YPEL3, H1-2, HMOX1, C3, LNPK, PEX2, CHRAC1, WWC2, ERGIC2, CWC25, ATP10D, IQGAP3, TESK1, LCOR, EIF1, COPA, SLC43A3, TUBB1, EAF1, CEBPB, LIMS1, BASP1, PAXIP1, PTBP2, PNN, SMIM1, LY6E, POLA1, ADPRS, MYH10, PBK, CLASRP, TMEM86B, HOOK2, PDXDC1, CORO1A, LTBP1, PGK1, TAF4, DALRD3, DDIAS, HFE, GLRX5, C4orf46, ALAS1, SC5D, NCR3LG1, ASL, MIIP, RELB, RBM5, RGS3, ISCU, CYBA, LGR4, GET4, RTF2, H4C12, WASHC1, RBM8A, TNFAIP8, MAD2L1, FLVCR1, TMEM237, OSBPL2, HACE1, MTSS1, TRAF3, NDFIP1, NDC80, MCMBP, TOB2, TRIB3, NELFE, FOXRED2, CEP135, MTBP, RNF10, ELOB, KAT2B, KDM8, STRBP, GFUS, TEX2, DNAI4, KLHL18, CPA3, PLD3, ZC3H18, IFI30, TXNDC5, ZNF740, ZNF581, HBB, RFWD3, ACTR2, TMEM236, DECR1, HAT1, STAT5A, ELOVL7, TWSG1, ATF7, HLA-A, ZMPSTE24, BEST1, CLDN15, PRX, KPNA3, AKAP17A, CYB5R5, PHYH, MED16, TYMP, MCM8, SELENBP1, BST2, FRYL, RBFOX2, TANC2, KIT, SLC9B2, CYP1B1, EIF3J, BCL11A, CHML, FBXO45, PRR11, H3C1, SIK3, CASP2, ARFGAP2, ALAS2, PTPN11, CPD, NUDT12, DNAJB12, C5orf34, CDK11B, CACYBP, SANBR, NUCB1, RHOC, GGH, BIVM, PRPF6, PRKDC, MTNAP1, SRSF10, RTL8A, ARPIN-AP3S2, TET3, VIM, HDDC3, EPB42, TMEM115, SLC30A10, ASNS, PRIM1, RANBP17, TXNDC15, FUCA1, MYO1G, PAK1, H2AC19, HSDL1, MICAL1, FZR1, FTL, PLEKHF1, IFI35, CAB39, SMC2, SLC22A4, TMEM259, TNFSF13B, KIF20B, G2E3, POLE2, KLHL11, ILKAP, RAB11FIP1, PNPLA6, ZGLP1, KBTBD7, EXOC8, UTP20, ACTG1, PDZD8, SLFN13, MZF1, EPS15L1, GTPBP6, MYH15, API5, TIMMDC1, PSENEN, PSME1, CLTC, CCNE2, ZBED4, COTL1, CAPRIN1, RNASEK, VASN, SMIM19, FAM222B, FIRRM, TUBGCP6, ATP6V0C, PHF1, ZBTB14, CEP250, HEATR6, METTL21A, MTERF2, MTFR1, SPICE1, EIF2S3, JUP, GYPA, SLBP, GMPR, FLII, CDIPT, RRM1, ALDH1A1, CALU, SRGN, GPSM2, ZNF134, GOLGA8R, PSIP1, APBA3, CTDNEP1, SLC75A1, DMTF1, ALOX5AP, ID2, BICD2, EED, CPNE1, ZNF589, AMBRA1, ARV1, ANKFY1, STRIP2, PLAGL2, CLK1, FAM229A, SAFB, FAM3A, MFAP1, HACD3, CRB1, BAG1, PIGX, SIGMAR1, NBL1, PLXNA3, TRAM2, DTL, VAMP8, RAPGEFL1, PANX2, SLC3A2, IQGAP2, LRRC14, WBP11, CD74, PPAN-P2RY11, RNF169, COQ8A, GMNN, CMPK1, HCN2, TBC1D1, SSR1, ZNF548, HBA1, PLA2G12A, PTOV1, ARID4A, DDX39B, RSAD2, LACTB2, LANCL1, CPOX, TICRR, AKR1B1, AGO4, BDH1, MAP4K3, SPP1, RBL1, SPAST, FRS2, TAF1, RABAC1, HDLBP, MBOAT7, SLC36A1, CCNA2, ATAD2, B4GALT5, CD99, FAR2, SRD5A1, SH2D3C, AGL, TXNIP, UMPS, YIF1A, FKBP8, RRP1B, KDM6A, RGS16, UQCC1, AMD1, TGFBRAP1, PLEKHF2, TMCC2, FNIP2, TPX2, SMIM15, AKNA, ENPP4, LSM10, CHD1L, CD52, ACER2, ANKRD9, MMP25, SRBD1, SPSB3, DNAJC6, MT2A, AP3M2, C8orf82, TRMT112, BACE2, IFFO2, PINK1, LIMD2, CD151, VAMP5, PTP4A2, PIM1, CCNT1, ATAD5, CHPF2, FCF1, LDHB, YJU2B, CMIP, SNTB2, ISG15, TRIP6, BRD4, DCTD, XAB2, MYO18B, ATR, PGM2, PSTPIP2, IL16, SNAP23, TMPO, SEC14L2, ULK1, DEDD2, ATG101, INPP5K, NFE2, PRCC, PRMT1, OAT, NCAPG, NDUFA13, DIS3, DEGS1, CHMP4A, CENPO, CARMIL1, ANXA1, RNF217, PRRT3, ANKRD17, ADCY7, ZNF512B, RCN1, ZNF277, MRPL23, TTC7A, RNF187, SPNS1, MSH2, NR1H2, XPO4, CIBAR1, SLFN11, CBX5, GOLGA8A, ULK2, PER3, ERCC6L, ELOVL5, MRPL54, ATOSB, PCSK1N, GMFG, HAUS6, RNASE1, ABHD10, TRIM52, THUMPD2, RBM6, ATG13, BRI3BP, PIDD1, BCORL1, DPH3, DNAJB2, NRBP2, PNPLA2, CKAP4, RRP12, SAP25, PDLIM7, ALDH5A1, TFAM, UCK1, ASXL2, ZNF286A, FTH1, IL3RA, CCDC169, VPS11, UCHL5, DHCR24, SMC1A, STMN1, H3C14, PLCB2, NCF1, PRR5, PROSER2, IRF7, MAGOHB, S100A11, ARL1, TSPAN14, XK, CCDC17, NDC1, EFL1, HLA-C, ZIK1, DYRK1B, GATD1, WDR25, KIF5A, LRRC59, PIK3IP1, BCL2L1, KLC2, ALS2CL, ATP8B2, PRDX3, CBLL1, EPN1, AKT1S1, RBM38, HK3, DHPS, OTUB1, PUS7L, MT-ND4L, SH3BGRL3, XRCC2, TSSC4, APOBR, ATG2A, HLX, BUB1B, ATXN2L, H1-5, FRAT1, IMP4, JUND, CCS, GOLGA8B, CEP97, LRRC8B, MBD6, GOLM1, LIPE, PIBF1, CTU1, MTAP, NCLN, HS2ST1, CCSAP, ARMC1, FCER1A, BAG4, ARHGAP45, GNG5, DUSP8, GRPEL2, FKBP15, PHOSPHO1, ZFTRAF1, SSNA1, MOB2, VBP1, BAX, PJA2, SLC2A4, LIN9, ALOX5, CDK11A, WDR13, GUK1, CD163, SCAND1, CLC, FMNL1, PI4K2B, PPP1R15A, NUDT18, PPM1F, ARFGAP1, TRIM3, IFRD2, SP1, AKAP8L, CHMP1A, SCD, DPY19L4, MAF1, MED29, FCER1G, TMOD3, CAAP1, GOLGA8O, PALM2AKAP2, TMX1, BBC3, TCF25, PEX11G, ENTPD1, UBALD2, GYPC, CDC5L, GAS2L3, EPOR, EMILIN2, LAIR1, GGA2, AZIN1, RASGEF1A, CCDC32, CEP44, CFAP97, CIB1, EXOSC4, RINL, FARP2, LBR, KCNN4, OSGIN2, PILRB, DLGAP5, B3GNT5, BRCA2, ITLN1, MTHFD2, NPR2, FBXO3, PROSER1, DAAM1, ACSBG1, SLC25A39, ALPL, CIAO2B, SACS, UGCG, FAM220A, HMBS, OSBPL8, PHC1, MRTFB, CTSD, ATP11B, MAFK, ABTB1, FBXL19, ADAM15, SOCS4, UBXN6, CEBPA, TNFRSF13C, PLCD3, GABPB2, ACLY, KIF4A, UBL7, SUV39H2, SUPT5H, PSMB9, TAC3, RAB23, TAF10, ZNF718, SLC45A3, DMTN, NDUFAF3, TBC1D2B, MAST4, SMNDC1, GON7, NHLRC4, RNF181, TSPO2, LTC4S, PBX3, MRPS10, NRL, NSUN4, RBM12B, ABCD3, SEC22C, REEP4, MFAP3

Column: 41598_2023_34805_MOESM4_ESM.xlsx-res_final2-TABLE_S6_Genes_upnregulated_in_int1-edited_cells_compared_to_control
Caption: have been identified in the figure. These genes are listed in Tables S5 and **S6**  Supplementary Table S6
Genes (46): CCDC169, SRD5A1, LRRC14, BRCA2, TAF4, TRIM3, ZNF286A, RAD21, MYH15, ADNP2, PALS2, ZNF589, LRRC51, FAR2, HOOK2, HEATR6, FBXL19, EXOC6, SSC5D, PCK1, TNFRSF1B, CIBAR1, CBX5, SHQ1, SRPRB, ARMC9, ATR, CHD1L, UMPS, SYCP2, ZHX3, RINL, AMMECR1L, EIF2AK3, FKTN, TNFRSF13C, EFL1, BCR, AHRR, TNFSF13B, FAM220A, NPR2, IQSEC3, SDHAF3, TMEM106B, POU6F1

Column: 41598_2023_34805_MOESM4_ESM.xlsx-res_final2-Unnamed_1
Caption: have been identified in the figure. These genes are listed in Tables S5 and **S6**  Supplementary Table S6
Genes (45): TNFRSF1B, FKTN, CBX5, TAF4, RAD21, ARMC9, SHQ1, HOOK2, POU6F1, SSC5D, LRRC14, AHRR, FBXL19, ADNP2, ZNF286A, FAM220A, HEATR6, UMPS, RINL, ZNF589, TMEM106B, ATR, SRPRB, FAR2, TRIM3, NPR2, CIBAR1, SRD5A1, MYH15, ZHX3, PCK1, SYCP2, CHD1L, BRCA2, BCR, EFL1, CCDC169, EXOC6, IQSEC3, LRTOMT, EIF2AK3, TNFSF13B, TNFRSF13C, AMMECR1L, SDHAF3
